Gene lists read by software from the paper's tables and supplementary files (Rummagene). Names were converted to human gene symbols, whatever the organism studied; row order is not kept.

Genes (201): VDAC3, IRF9, JAK1, STAT1, H2AC20, AIFM1, HMGB1, H2AX, IFNA17, MACROH2A1, PANX1, PYGB, STAT2, BCL2, DNM1L, IFNA5, GLUD1, GLUL, JMJD7-PLA2G4B, CAMK2A, FAF1, IL1A, CASP8, BCL2L11, BIRC2, BIRC3, PLA2G4D, TARDBP, STAT5B, SLC25A6, PLA2G4B, TRAF2, KLF9, TNFRSF21, VPS4B, HDAC9, CYLD, H2AB3, TICAM1, H2AC11, SQSTM1, PLA2G4C, CHMP4A, SIRT1, MAPK9, STAT5A, IDH2, CHMP7, USP21, H2AB2, IFNG, CHMP1A, TEAD1, SLC25A4, HSP90AA1, SMPD1, APP, H2AC13, RNF103-CHMP3, MAPK8, OTULIN, IFNGR2, DIABLO, H2AC16, NLRP3, IFNA21, IFNAR2, CAMK2G, TRIM11, LEF1, IFNA16, CHMP6, TNFRSF10A, PLA2G4F, H2AC6, VPS4A, SPATA2, STAT6, ITPK1, CYBB, TNFRSF10B, MPG, HAT1, MYCN, BAX, CAMK2D, CAPN2, TRPM7, BNIP3, FADD, CAMK2B, TRAF5, SLC25A5, PYCARD, CD40, CFLAR, IPMK, IFNA6, XIAP, DNMT1, PLK1, TNF, IDH1, H2AC7, RBCK1, FASLG, HSPA4, CHMP5, SLC25A31, AXL, SIRT3, PLA2G4A, TYK2, SLC39A7, FTH1, RIGI, H2AC8, CHMP2B, RIPK1, BACH2, TLR3, TERT, STAT3, TNFRSF1B, MAP3K7, TNFRSF1A, H2AZ1, ALK, PARP1, PPIA, CDKN2A, BRAF, CHMP2A, IFNA13, ALOX15, JAK2, ZBP1, H2AB1, IFNGR1, H2AC1, PYGL, TNFAIP3, EGFR, H2AC12, H2AC4, IFNA4, CHMP4B, H2AC17, PLA2G4E, IFNB1, TSC1, ID1, IFNA8, H2AJ, HSP90AB1, H2AC21, H2AC14, RNF31, MACROH2A2, CASP1, PGAM5, MYC, STAT4, FAS, TRADD, JAK3, BID, VDAC2, IL1B, USP22, IFNA10, SIRT2, IFNA7, SHARPIN, GLUD2, STUB1, SPATA2L, IFNAR1, TLR4, TICAM2, IL33, CHMP1B, ATRX, EIF2AK2, TNFSF10, MLKL, GATA3, VDAC1, FTL, FLT3, PPID, CAPN1, IFNA2, PYGM, IFNA14, CHMP4C, RIPK3, MAPK10, H2AZ2, CHMP3, IFNA1
Column: Table_1.xlsx-Sheet1-Table_S1_The_201_Necroptosis-related_Genes
Caption: The 201 necroptosis-associated genes were obtained from GeneCards (https://www.genecards.org/) and other published studies ( **Table S1**)  Click here for additional data file

Paper: PMC10203625
